Gene lists read by software from the paper's tables and supplementary files (Rummagene). Names were converted to human gene symbols, whatever the organism studied; row order is not kept.

Genes (9): ASIC2 CDK5R1 LRRC37B MYO1D RHBDL3 RHOT1 SUZ12 TMEM98 UTP6
Column: fnmol-06-00032.nxml--Known_genes_in_the_locus
Caption: Table **1**  Genomic variations in the vicinity of miR-144 genomic location on chromosome 17 according to the Database for GenomicVariantsUTP6SUZ12LRRC37BSH3GL1P1ARGFXP2RHOT1RHBDL3CDK5R1MYO1DTMEM98ACCN1

Paper: PMC3788589
